Paper: PMC2817576
Gene lists read by software from the paper's tables and supplementary files (Rummagene). Names were converted to human gene symbols, whatever the organism studied; row order is not kept.

Column: 468.nxml--Unnamed_0
Caption: common underlying structural organization and are acknowledged to define a novel gene family (see **Table 1**)  A unified nomenclature for the mammalian perilipin-related, PAT-family of intracellular, lipid storage droplet proteinsApproved HumanSymbolPLIN1PLIN2PLIN3PLIN4PLIN5
Genes (5): PLIN1, PLIN2, PLIN3, PLIN4, PLIN5
